Paper: PMC9618568 (part 33 of 47)
Source: Rummagene, which extracts columns of genes from supplementary tables. Genes are given as human symbols even where the study used another organism, and not in the table's order.

Column: 41467_2022_34255_MOESM6_ESM.xlsx-ICA-Unnamed_0
Caption: the R package Harmony17 (Fig. 1a, b). Differentially expressed genes were identified (Supplementary Data 1–**3**)  Supplementary Data 3
Genes (1542): ITGA9, F11R, MDFIC, PTK2B, HKDC1, PRKD2, SCAP, UBE3C, FOXP2, RPL13A, RAP2C, SLC34A1, SHOC1, PRKCE, SYNE1, MYH10, NAPB, RASA2, FAM117B, WDFY2, NDUFA12, UQCRH, ADAMTS16, COL4A3, PEX7, GULP1, ATP8B4, TTC39C, MST1, DRAM1, EPB41L3, PTP4A3, ZMPSTE24, EFR3A, PON2, PHLPP1, HIP1, ACAT1, KNG1, ZFP36, NT5C2, RNF144B, BRINP3, TPK1, P4HA2, STARD13, FAM162A, SLC38A11, CEP112, TMEM178A, ARHGAP42, KALRN, ST3GAL1, MYOF, CLCNKB, MAP2K6, PAPSS2, APP, NLGN4Y, DENND4A, HSP90AA1, RPL11, PLXDC2, RAP1B, NEDD4L, FARP1, NELL1, MYO6, UBASH3B, BHLHE40, SGCD, CDK19, SLC47A1, PPL, RERG, WNK3, MFHAS1, RACGAP1, ASAP1, EPS8, ATP1A1, MYO19, CHD7, RNF213, MVP, RAI14, ARHGEF12, RAPH1, ZNF208, ETS1, KCNG3, KCNIP4, ADGRG6, DGKH, TIMD4, TNFSF10, ANK2, DOCK4, GAS2, ITGAV, GIT2, SPTBN2, CALB1, RAB3B, DENND2B, VEZT, IPCEF1, AQP3, ITGA3, SCN2A, NIT2, FRMD3, CDK8, OPRM1, RAB31, HS6ST3, EMCN, FASTKD1, ENPEP, ARHGEF10L, GLIS1, MAP3K5, CLDN7, TNC, PRKN, FAT1, GLIS3, ZMIZ1, RPL6, HGD, DCAF6, UAP1, SLC4A7, HPD, ODF2L, NFIC, SPATS2L, ABO, OXCT1, GPR157, PLXNB2, SGK3, ARHGEF38, GPR132, SULT1C2, PISD, TAGLN2, ATP8B1, GPC6, NRP1, PRDM4, FGF9, COL4A4, VMP1, RHOB, RPS28, TACSTD2, GTF2IRD1, RNPC3, SPOPL, SBNO2, CRYBG1, TTC28, DSCAM, FER, RASAL2, NTN4, PROM1, COL25A1, CCNJL, CRY1, CCDC144A, NF1, DDAH1, SRSF7, TMPRSS2, MPHOSPH8, ELOVL7, ZDHHC14, GPAT3, CYP3A5, DLGAP1, PTPN12, CATSPERB, GPD2, SLC4A1, KCTD3, LAMB1, PLCH1, ERO1A, EVA1C, HSD17B4, TPM1, PCNX2, KIF13A, TCAIM, EXT1, SEPTIN9, EEF1A1, ITPR1, FGD4, SIM1, INTS6, KLF5, FOCAD, TMEM213, MSL2, SLC22A6, CFTR, PXK, PAK5, PDE9A, MAPK10, MAOA, RASSF4, ELF3, SPP1, FAM184A, TRIO, PRELID2, RAD51B, SMARCC1, NAA16, WFDC2, KLHL13, SLCO3A1, ALDOB, TSC1, CDH9, PHACTR2, ZHX2, HSD11B2, MPPED2, DNM2, FAM227B, ROBO1, PUDP, ROR2, INTS9, TMEM120B, PLSCR1, SNED1, GRIP2, ALDH1A2, SLC16A9, PCK1, COL8A1, ETV6, RARRES1, ABCB1, SLC35F5, TMEM178B, PRRC2C, BCL2L1, BRD4, NNT, DIAPH2, ST6GAL1, ADAMTSL1, HGSNAT, ZHX3, PCMTD2, GLRX, ATOSA, TTLL5, LIMA1, MACC1, SLC3A1, PCDH9, FYB1, CDC42BPA, GRAMD1C, CACNA1D, MUC1, TNRC6A, COL6A1, GABBR1, HOXB3, SEMA4B, SCML1, BICDL2, PDZD2, SLC25A21, DBT, FHIP1A, TCIM, MAPK14, MT-ND5, DPYS, RPS29, EVA1A, FREM2, UBE2E2, RAB11FIP3, RHOBTB1, MRPS5, STAG1, GALNT17, NT5DC1, ERBB4, SSBP2, DOCK7, ACTN4, CLNK, PUM1, TUSC3, ALDH6A1, HS6ST1, ROCK2, CFAP221, SLC38A1, BACH1, SPAG16, SCNN1B, TFEB, ST14, ALDH1L1, SHPRH, TERF2IP, DTNA, BICD1, TDRP, FOS, CEP85, OSBPL1A, TMEM165, DUSP6, DDX5, MAP3K20, LMO7, ST13, CDYL2, MBNL2, CACNB2, THSD7A, DNAH5, PEAK1, MAML2, FLOT1, WIPF1, EDIL3, SRSF2, NFKBIZ, AFAP1L2, SREBF2, TBX2, MAPRE2, GCFC2, WDR72, TET3, ADD3, IFT80, KLHL29, FBXO21, MAP3K1, SRSF1, DSG2, MPZL1, SH3TC1, LRMDA, PTGER3, COX5A, SLC25A24, NCOA2, FAM20C, GPRC5A, FMO4, MBNL1, FOXI1, CECR2, ANKRD33B, CYTIP, ALDH3A2, DUSP16, IKZF2, NIBAN2, SSH2, DIAPH1, PFKFB3, MYO10, ATP5F1A, TAOK1, XRRA1, SERPING1, MTR, KCNN3, ATP6V0B, PTPRG, EXOC6, ZBTB16, NRK, RPS6KA2, NRIP1, JAZF1, AGXT2, CTBP2, RTN4, SLC43A2, FAM133B, WWTR1, STUM, RAB6A, GPC5, FUT8, UPB1, SRSF5, FAM135A, NOS1AP, BARX2, CTTNBP2NL, FOXP1, DGKI, EXTL2, SWAP70, ORC4, PDLIM5, RFX3, MTHFD1L, CMC1, P4HA1, ZNF385B, HNRNPDL, LRSAM1, NEDD9, CTNNA1, ADAMTS3, TOP1, ANKRD36B, ST8SIA6, EHHADH, MOB3B, PPM1E, IQGAP1, DISC1, DDR1, ACSF2, KRIT1, ITGB8, MAST4, IRS2, RGN, ATP1B3, EFNB2, METAP2, MYL6, PPARGC1A, ZPLD1, HOXD10, MTX2, STPG2, ENAH, KL, CTTNBP2, PGGHG, IRS1, ACTR3, FBXL7, RHOA, NLK, MYLK, CCSER1, CORO1C, CSNK2A1, CHKA, XYLT1, IVNS1ABP, THEM4, TNFRSF11B, FAM222B, CCDC14, ARSB, NCOA7, GAREM1, SLC20A2, SLIT3, SNX24, PHF20, MIF, EPB41L2, LIN7A, NOTCH2, MALRD1, ARNT2, TENM4, DENND1A, VCAN, MORF4L1, ARID5B, ANKRD22, GRB10, GALNT10, HSPA4L, PER3, UBR3, CAST, SLC2A9, KCNJ16, TMEM163, FOXO3, LAPTM4B, ARHGAP18, TGFBR3, FXYD4, RPS11, TACC2, TPP2, VDAC3, PLCL1, ACER3, RABGEF1, TMEM72, LYN, UTRN, GNAI1, SEC24D, PANK1, PHF21B, ACTG1, MRPS25, EBF1, JADE1, COL4A5, RAD54L2, BAZ1A, TPD52L1, PACS1, ZFP36L1, PKHD1, PAM, FHOD3, FAM13A, PLA2G4A, PAWR, WBP1L, BMPR2, SUSD1, ADGRF1, SNTG1, RPS2, SORCS1, PDE5A, EGF, LRP2, KITLG, TSC22D1, TBL1X, BCL2, RBFOX1, FA2H, ESYT2, TMEM123, CDH6, TLE2, TRIM2, SCNN1G, ANXA1, FCHSD2, B4GALNT3, TBC1D32, NOX4, ACSL4, PCDH15, NINL, SRGAP3, NQO2, MRPS31, TBC1D22A, CDK14, ZNF609, FGF14, HPN, AMPD3, MALT1, ADCY1, ITGA2, WASHC3, MAGED1, PRKD1, TMSB4X, LTF, RPS6KA3, TMEM38A, CCBE1, KATNAL2, BICC1, PLS1, SFMBT2, PHF8, PPP1R16B, SYNE2, NECTIN2, AFM, FRAS1, LEF1, ITGB6, RPS21, PTGFR, PRKCI, BTBD9, TBC1D24, THSD7B, PDE8A, MTARC2, MTAP, GOLPH3, COL9A2, MITF, RAB27A, GPATCH2L, GAB2, CLTA, KCNT2, HDAC9, GOT1, SLC22A5, MARCHF1, AMOTL1, ABCC4, VWA8, ATF6, TNIK, FBXO34, L3MBTL4, CAMK1D, MCTP2, DNAI3, PRICKLE2, PLCB1, PRKX, LITAF, RANBP3L, TBC1D1, HSPA8, TBC1D4, UMAD1, TBPL1, MYO9B, XYLB, NAP1L4, ESRRG, FGF13, SMURF1, STAP1, CDHR3, FYCO1, PTPRK, HUNK, GPCPD1, PPP2R2B, SLC5A12, RHOBTB3, IQSEC1, PDE1A, FOSL2, LONRF2, LDLRAD4, ANKRD44, PALLD, TBXAS1, MAL, TSPAN1, HEPACAM2, MYRIP, HELZ, FAM3C, ANKRD9, CA12, IFNAR1, RNF152, DCTN4, OGDH, DCDC2, GRAMD1B, RHOQ, CHIC2, THRB, AP3B1, ANO6, KHDRBS1, BCL6, ACSS1, ANXA3, ABLIM1, LEPR, FNBP1, ANKRD12, FBXW11, AKAP6, CCDC91, ANGPT1, SESN3, RNF212B, CTDSPL, MSI2, SLC49A4, EHD4, GADD45A, SHROOM3, NXPH2, PAX2, NEK7, LYPD6B, BICDL1, COX6C, PTPRS, FGFR2, OXR1, VAV2, PPP2R5E, HDAC7, STAT3, DHTKD1, STK39, RSRP1, CRPPA, JAG1, SDHA, KBTBD12, KAT2B, ACMSD, LRRK2, ADAMTSL3, RPS15A, FREM1, GPRC5B, ARHGAP26, TNS1, SGPP1, MACROD2, ABCC2, PPP1CB, LHFPL6, TENT5A, SAMD4A, TMEM116, EHF, GATAD1, PLIN5, ATP6AP2, CDR2, CEP152, RAB40B, NRG1, CRYL1, GNE, PDE4D, MYO3B, PIGR, AASS, PRKAR1B, PTMS, EBNA1BP2, FSTL1, SIPA1L1, ROBO2, FGD6, PDE7A, POF1B, PCSK5, XRCC5, UST, LOC107983987, CARS1, NRCAM, AK4, STAT1, LTBP1, SEMA3C, ZMYM2, ASB9, PPDPF, RAB11FIP1, DSCAML1, ATP13A3, ARHGAP44, PPP1R9A, PRKAB2, SLC36A2, PTP4A2, TMEM65, GADD45G, SLC24A2, LAMC2, TMEM52B, SGSM2, PIK3R3, PLXNA2, CPEB3, EBF2, UNC13C, MCOLN3, UBAP1, MAN2A1, TBL1XR1, FAM13C, PAPPA, PTPRC, SLC37A1, TNS2, LIPA, DOCK8, ATXN1, TMEM51, HOOK3, SPRED2, AKR1C1, CPNE8, ZNF804B, VEGFA, LNPEP, PTBP3, FAM184B, NFYC, THBS1, ELAVL2, SVEP1, LRRC49, NRG3, SGPP2, SORBS2, NCKAP5, RPIA, MYCBP2, SCAMP1, NDUFS1, MET, GNG12, SLC14A2, ATP5F1C, PER2, ATP5MK, DEFB1, GPRIN3, ACTB, TRMT9B, BAZ2B, VGLL4, NEGR1, HADHA, SPINT2, STX18, WSB1, IL1R1, ATP9A, PHACTR4, BDH1, MLLT3, SERINC5, PHIP, HNRNPLL, SPAG17, PTPN14, ZNF846, PRDX1, PFKFB2, GLYAT, LMNA, RGS6, COP1, CREB5, SLC17A3, CNKSR3, MCTP1, LRP1B, PRICKLE1, IL1RAPL1, KCNJ15, UNC5C, RIPOR1, DCAF1, CAB39, SPATA6L, ABCA5, ATP6V1H, CTSD, G6PC1, IRF2, CD74, NAMPT, EYA2, ADIRF, EIF4G3, SULF1, SCIN, ARHGEF3, HIBADH, SLC9A9, GOLM2, COL5A2, UBA52, AK3, NXN, SGK2, CYTH2, REL, RIDA, CLK1, DIP2C, RAPGEF5, CMBL, GNB1, RARB, ATP11A, MYO1C, PAQR5, ATP1B1, MSR1, RIN2, NHSL1, ZNF43, LDHA, PTPRD, USP36, FMN1, NR2F2, ATP10D, PGAP1, NUCB2, ABHD6, MRRF, BLTP3A, CMTM4, STS, MYO1B, DCLK2, MAP4K3, FCHO2, SLC27A2, ATF3, HS6ST2, TRPM3, CHMP3, NNMT, LRRFIP1, HLA-A, RDH10, TINAG, CHCHD3, ZRANB2, SH3BP4, IDH2, ACADS, CACHD1, CACNA1E, TNFRSF21, CACNA1C, PAH, VAT1L, ETS2, SLC60A2, HDAC8, RASGRP1, SDK1, MAL2, SLC41A2, NPAS2, MGAT5, SPARCL1, MTSS1, KMT2A, PLA2G12A, DAPK1, PDE10A, NCEH1, ATP2B4, NFAT5, CRIM1, HIPK2, PLEKHH2, NAALADL2, INPP4B, UBE4B, RPH3AL, ITPR2, ACO1, AQP6, ZYG11A, SNCA, ZEB2, SPATA17, SAT1, CACNA2D1, SEPTIN10, SMAP1, TMPRSS4, MCU, CHD3, ADAM9, FN3K, SVIL, JUND, NAV2, ADIPOR2, UBE2QL1, VPS13C, RUNX1, CPAMD8, AUH, ECI2, DYNC2H1, SASH1, MYH14, ASIC2, TMEM101, DOT1L, C1orf159, NDUFB1, SRRM2, PYY, CADPS2, CELF2, RBMS3, KLF7, ACACB, USP6NL, CLDN4, SOX4, TJP1, ZNF486, CDK6, KYNU, TM7SF3, TANK, CRYBG3, ADAM22, STOX2, KLF9, SYTL2, SKAP2, XPO1, MIDN, PACRG, ADAMTS9, B3GLCT, SLIRP, LARP4, PLG, ANXA4, ALCAM, BKGD, ADAMTS18, CRIP1, PTPDC1, ENO1, MICU1, ABHD2, CKMT2, HNF4A, SPIDR, CEP170, CDC42SE2, UGT8, PPTC7, S100A6, DOCK10, ZNF684, HNRNPU, CRADD, PFKP, RHEX, SGMS1, SLC35F3, ITGA6, PLPPR1, MID1, LGALS3, NRXN3, TBC1D16, SETD3, TBK1, COX7A2L, CCN2, ATP11C, GCC2, NALF1, RHBG, SMC5, GIPC1, DNAH7, KCP, PDE1C, FDFT1, APBB2, CHD2, FBXL2, MPC1, ENOX2, DCDC1, EEIG1, TRIM56, VDR, CLIC4, RPL29, GAD1, SKIL, MMP7, CMIP, HSPA1A, GNAS, SLC16A7, RIMS2, NPR3, SLC4A9, AIF1L, ZNF331, C3orf52, SVOPL, BCL9, MRPL3, CALD1, ATP8A1, MME, TTC1, PTPRM, CD44, UBL3, SLC22A23, CACNB4, FTL, LRRN2, RBPMS, UBE2D2, NLGN1, ITIH5, HSP90AB1, SH3D19, ITPRID2, RASEF, CD24, SNAP25, PGCKA1, GMPR, INSR, COL4A2, SLC13A3, FAAH2, WNK1, ERRFI1, NPNT, KIF26B, NRDC, KCTD8, IQGAP2, CEMIP2, UNC80, CCDC68, TPST1, SUGCT, LAMA2, CLIP1, PPFIBP1, PDE3A, ZBTB7A, TMC4, SLC12A1, KRT7, RPS19, AFF4, LINGO2, KDM7A, RPL30, ME3, PPARA, GSTP1, UGT2B7, RALGAPA2, KIF21A, AKAP12, STAT6, SPINK1, ZBTB20, GBE1, PBX1, DHRS3, KATNIP, COX10, SLC2A12, LTBP3, PRAG1, ESR1, CFI, MLXIPL, ZNRF3, CUBN, EYA4, USP32, CSRNP3, RASSF7, UHMK1, PLEKHA5, DPF3, GPT2, RBBP8, ANO4, UGGT2, ITGB1, RNF19A, MERTK, TNFAIP8, SLC16A5, SP100, TMEM245, RPS12, UQCRC2, SEMA6A, GMPS, HADH, ARSJ, ETFDH, KAZN, LARGE1, B4GALT1, SACM1L, ELL2, SPTBN4, CDCP1, PSD3, TRIB1, TOP6BL, DSTN, DST, SLC16A12, PEBP1, SELENOW, FGF12, GRM8, PMEPA1, MAGI1, PLEKHA4, RNF145, TRPS1, COL4A1, RFX2, CGNL1, GPC3, ASPA, SPRED1, HIBCH, UNC5D, GMDS, PLPP4, IMPA2, P2RX4, IMMP2L, GRB14, RIMKLB, RNF217, ATP5F1E, CSTPP1, FHIT, SMAD3, ATP6V1C2, AQP2, FOXN2, CLCN5, TANC2, MT-ND6, CCDC34, CABLES1, GLCE, VDAC1, SACK1B, EFHD1, ADAMTS1, KRT19, BIRC3, GPHN, TMEM38B, SLC6A13, HSPB1, TMBIM6, IQCJ-SCHIP1, TTC38, TFRC, PELI1, CNGA1, GPR39, MAN1C1, ZNF710, XPR1, DNAJA1, TTC7A, IFNGR2, PLEKHA1, ADHFE1, KIF13B, RICTOR, URGCP, PKD2, PPM1H, PPM1L, ACTR2, EGR1, ANP32A, ADAMTS17, PARP8, ADGRV1, S100A11, FKBP5, FRY, GLG1, LRP6, LPP, GLUL, HSPH1, WWOX, MYH9, AASDH, ABI3BP, PRLR, SLC25A12, MUC20, DMD, DOCK11, ABCA10, GIPC2, HMGCR, TCF4, SOD2, G0S2, IRF3, SLC7A7, ADAM10, HERC4, MECOM, UBR1, SOX5, RPL37, LIN52, CADM1, PLEKHA2, WWC1, MAP3K14, GPD1L, PXN, RNF24, SUCLG1, PLCB4, RPS6KA5, CA2, DENND5A, ZC3HAV1, TC2N, HSPD1, CCDC178, SLC16A4, IL18, ZNF254, CLDN1, H3-3B, HIVEP2, HERPUD1, SLC25A33, DRC11, ARHGAP15, PKIA, FXYD2, DUSP1, RPS27, SLC13A1, NIPAL1, PAX8, MBOAT1, KLF6, ADCY5, ARFGEF1, HECW1, PCDH7, PLAGL2, ANKRD36C, STXBP5, PTMA, ABTB3, LIFR, KIF12, BSG, SLC4A4, CALCR, RB1, BCLAF3, KLK1, PARVB, AHCYL2, TSHZ2, SPATA6, PPP2R3A, BNC2, ARHGEF10, MBOAT2, RHCG, SAMD12, FOXO1, COBL, ACTN1, PTPRF, UACA, RANBP17, CD55, CPEB4, LGR4, AKAP13, TRABD2B, TMTC2, PTH1R, CDKL1, MCCC1, MOB1B, ARAP2, SLC28A1, TXNIP, HIF1A, SENP7, TBC1D14, NFE2L2, KIAA1217, PRDM16, PITPNC1, SH3RF1, EMP1, MYO1E, PRKAG2, PIP4K2A, EIF2AK3, ABCA1, GLS, HDAC4, ADGRF5, SETBP1, TGFBR2, ACSM2A, KLHL3, CYFIP2, ATP6V1G3, SLC25A42, ABCC3, USP43, PLEKHG1, SLC23A2, TENM2, KCNK5, PDXDC1, EPB41L4B, ABTB2, MAP4K4, FNDC3B, CLIP4, OXNAD1, SEC16B, NR4A1, CSGALNACT1, ANXA2, UVRAG, ARHGAP29, PHLDB2, MAN1A1, NBEA, VWA5B1, TPM4, SLC5A3, ALPK1, FAM20A, CNNM2, ICA1L, PPP4R1, AHR, PLLP, ID2, RECQL5, GABARAPL1, S100A13, CSNK1A1, TES, CLU, C1orf21, SETDB2, HIVEP3, C1RL, MAP4K5, TASOR2, GCNT2, RBMS2, SYT10, ELF1, SLC6A6, VCL, SLC26A5, RHPN2, GTF2IRD2, ABCA9, METAP1, CHD1, MT-CO1, CLMN, OSMR, SLC7A1, DOCK1, ASPH, MRTFA, AFAP1, ASS1, SYT17, GLCCI1, SMYD3, ANKRD36, UBE2Q2, SLC17A1, SH2D3A, DLG2, LIPH, DAB1, ACSM2B, GNGT1, POU3F3, TNS3, CLINT1, UGCG, ZCCHC2, PTPN4, AKAP1, CA10, IFNAR2, SLIT2, GATA3, BCAS3, SDCBP, SRGAP1, ENTREP2, GALNT7, SESTD1, ST3GAL6, APOE, KSR2, TYMP, TNFRSF19, ECPAS, JARID2, CA8, CD2AP, TNFRSF12A, GPR155, SIPA1L2, FAM24B

Column: 41467_2022_34255_MOESM6_ESM.xlsx-ICB-Unnamed_0
Caption: the R package Harmony17 (Fig. 1a, b). Differentially expressed genes were identified (Supplementary Data 1–**3**)  Supplementary Data 3
Genes (1902): CEMIP2, SLC35F5, COL4A4, SDC2, WSB1, ARL17A, ACMSD, NF2, SLC22A23, HNRNPL, DOT1L, SLC35A3, ADHFE1, ANKRD12, RPL13A, SLC25A37, FAM171A1, KCNJ6, ABHD10, ACVR1, ZFPM2, SLC16A7, RNF145, MAP3K14, SRSF11, KAZN, TGOLN2, MTERF4, IFNGR2, PHF20, TCAIM, ATP6V1A, TOR1AIP1, OSBPL3, AQP2, AGXT2, NRK, PLOD2, ARHGAP42, AHNAK, SPATS2L, MRPS6, ESRRG, MAP4K4, WASHC4, FREM1, SESN3, TMX2, PTH2R, ZNF100, RASGRF2, REL, ARPC2, NR2F2, ADGRF1, GMPR, TMEM43, SMG7, TBC1D4, GCFC2, HPD, PRICKLE2, MAN1C1, CEP128, WDFY2, ADAMTS18, SMURF1, SSH1, PSAP, TNK2, VPS13C, ZEB1, FRY, SUSD6, ACSM2B, ANAPC4, CPT1A, UGT8, ANTXR1, IL18, LEMD3, ADGRG6, ABCD3, FBXL7, COQ9, PDE7A, HLA-DRA, TMEM184B, ATP5PD, ALCAM, PUM1, HNRNPU, PRH1, MACROD1, NQO2, SREBF1, MYCBP2, STARD13, FCHO2, SEMA5A, PPIG, SAMD4A, CDK6, NT5DC1, KCNK5, XRCC6, CDH6, DCLK2, CEP170, IFNAR2, CCDC68, RPS26, FBXO33, ME3, MAP3K8, GNL1, NIN, UBE3D, LAMA5, SEL1L3, TSPAN8, CFL1, PRKG1, SSR1, ARHGAP26, CSNK2A1, PLEKHA5, KLF12, TMEM101, DPYD, PDE3A, AOPEP, CD24, PARP11, PCBP1, RBBP8, NEK11, STIM1, RAI1, LAMA2, UBE2E1, ERRFI1, LDB2, DIPK1A, BAZ1A, COL4A5, LRIG3, KCTD12, ITPKC, JADE1, CLNK, KCNT2, CECR2, MALT1, HEPACAM2, NEDD4L, ASXL3, RPS27, CEP112, WWC2, CSNK1E, CPEB3, PALM, SUSD1, PICALM, TRIM24, GNAQ, LRMDA, RCAN1, ARHGAP29, PDLIM1, ITPK1, COG5, RPL23, TBL1XR1, MAP3K1, SLC7A1, SLC4A4, C6orf62, UBTF, PUDP, DENND2B, ST3GAL1, LIN52, RIPOR2, PPM1L, CYLD, RPL10, KATNAL2, PLSCR4, PPARG, CRISPLD2, GCNT2, ERN1, SNX9, ZBTB20, MTMR1, MAP7, RAD51B, ITGA3, IL1R1, PKD2, RHOBTB3, P3H2, DTNB, GPCPD1, PI4KA, CPM, UBR3, MARCHF8, SMAD3, ARL17B, ACSF2, KCNJ15, LRCH3, DAG1, BCAP29, CAPNS1, SGIP1, ADGRG1, RBMS3, ZNF618, SLC43A2, DMGDH, KIF1B, TFRC, EEIG1, METAP2, SPATA6L, HDAC9, GLIS3, PIK3C2A, RPL13, MOB1B, GOLGA3, SETBP1, JAG1, COL6A1, CSGALNACT1, SYAP1, NAA15, CCDC88A, ZC3H18, CCDC14, TSPAN14, GIT2, MYO9B, ZNF274, EFHC1, DUSP15, CCL2, PTPRE, FN3K, MTAP, HSPD1, VCAM1, ANO6, CRADD, NPLOC4, CTSZ, ABR, ATP6V0A4, MYO1B, NRCAM, TMEM123, LAMP1, MBNL2, TPK1, ZNF674, WFDC2, NCOA3, TMEM72, PRKDC, RBM12B, TANC2, MID1, FAM133B, CACNB4, EIF4G3, FAAH2, AASDH, LMNA, TMEM213, S100A10, MAST4, SLC25A33, ARHGAP6, MEF2C, CARMIL1, PRKCH, AHCYL2, MPZL1, UBE2R2, SNED1, STXBP6, CFAP221, RYBP, SORCS1, PPFIBP2, CPEB4, AZIN1, BTAF1, TSTD2, LRP5, RAPGEF1, CMIP, ZFP36, CEP95, FCHSD2, LRRIQ1, ABTB2, CDC14A, CTBP2, CTTNBP2NL, CALB1, SEC31A, PRPF38B, SULT1C2, GATA3, DAPK1, MPC1, UTRN, RGS7, ARNT2, GPHN, ANKMY1, PALLD, ATP6V0A1, PLXNB2, ATXN1, COL4A2, TAX1BP1, PRDM16, RWDD4, TUSC3, KDM5B, TOP6BL, PTMS, ZNF654, HS3ST1, MANBA, WIPF1, SH3YL1, SNX24, NMT2, SERF2, RAI14, EGFR, EML4, INPP4B, ANKRD36C, DYNC1H1, DEFB1, SPTLC3, SLC13A1, BIRC3, AP3B1, UBE2QL1, EHD4, ADAMTSL1, PDE4D, PLAGL2, SYMPK, RAB8B, RALY, FSTL1, NFATC2, SLC60A2, LNX1, ATP5ME, WDPCP, TPD52, ELL, COX6C, S100A6, PAWR, UBE2E3, PGCKA1, MCC, ARID5B, ABCA5, PIGU, NXN, XYLT1, PIM3, SASH1, PARVB, GRAMD1B, RHEB, PLCE1, PACRG, SLC2A13, DUSP16, ZNF254, DCAF6, PAM, SLC36A2, SAT1, EPB41L4A, RUNX2, EPS8, G6PC1, SLC25A24, AKAP13, PFKP, RNF144B, PCCA, PTPN1, ATP6V1H, GTF2IRD1, SDK1, RANBP3L, CORO2B, ITGA2, RPL22, PABPC1, SLC45A4, RCOR3, PAPPA, BMPR2, GLRX, BHMT2, DNAJC10, WDR1, TNC, SLC12A1, SEC24D, TUFT1, HPRT1, COL8A1, RBM17, SLC38A11, KLF6, RBMS2, NFIA, HIF1A, SESTD1, VEGFA, PLEKHH1, PPP2R3A, ALDH7A1, NXPH2, PFKFB2, RNPC3, TFB1M, PPP2R5E, SERINC5, SMURF2, CLIP1, ZFC3H1, ARHGAP28, PPP6R3, STARD7, KDM6A, NRXN3, CLCN5, COL5A2, GAS7, TLE2, GSTP1, RPL36A, KCNMB2, TMEM120B, DDX52, SGK2, SCML1, GNA13, ZNF83, ZNF44, PLEKHA6, CHPT1, ZFP36L1, GPD2, BCO2, TBX2, HDX, ALPK1, UBA52, MYO6, HUNK, GATAD2A, SNX18, LGR4, CYP7B1, WWOX, SREBF2, NEBL, ABCC1, PAH, ATP6V1C2, TBC1D14, DSTN, UBE2E2, RRAGD, SH2D4A, SKI, LTF, NABP1, TBXAS1, RPL11, FBXO9, DISC1, GABBR1, HKDC1, NRDE2, CAT, USP36, PDE3B, FHIP1A, THSD4, HNRNPLL, CFAP44, MYH10, PRDX1, TPD52L1, DCTN4, GLCCI1, MACROD2, SLC4A7, EHHADH, HOXD10, ARID4A, PTPN14, ZYG11B, SPTLC1, SLC20A2, HSPB1, CLIP4, MGAT4A, TXNRD1, PLD3, GDA, NFE2L2, MTHFD1L, MYO1E, ACAD10, THEM4, MICOS10, ATP6V1C1, ATP1B1, GPRC5A, GRN, MARCHF1, SLC5A12, PTAR1, MAN1A1, PIK3C2G, CDHR3, RAD23B, EFCAB13, CDH12, JUP, PCED1B, PTK2, SLC9A9, DAP, RNF213, SCAI, STK38L, CCSER1, MAN2A1, PDE8A, UBR1, SHOC1, ADAMTSL3, TP53BP2, ETS1, MAPKAP1, NFAT5, BDP1, SLC22A15, MOB3B, MYO10, DMXL1, METTL25, HIVEP2, GNAI1, SPTBN4, TBC1D8, NIPSNAP2, CST3, KLHL13, CNN2, PELI1, NDRG1, TMSB10, BICC1, TPST2, ACTB, CGNL1, SNTB1, DENR, MPPED2, FER, NR4A3, NOP53, CYP3A5, ABCC2, LRRK2, CA10, MAP3K5, TMC4, ZSWIM6, PISD, MGLL, RBM10, PTPRF, RIOX2, ETS2, ARAP2, ABLIM1, ZNRF1, IQSEC1, DPYS, TRPV1, ANXA4, FAF1, PGGHG, DYNC1LI2, MAL, ECE1, KCNJ16, ZBTB8A, ATP5MK, F11R, SELENOO, PDE10A, LMO7, TMTC1, RRBP1, PPP3CC, TRAF3, FUBP1, ROBO2, TACSTD2, COX10, NNT, HRH1, CLDN4, SLC12A6, RGS12, GMDS, SLC39A11, ARL4C, DNAH11, TPCN1, HMBOX1, ANKLE2, LDLRAD4, PLSCR1, MKLN1, ANKRD36, SNRNP70, STX5, SPINT2, PHTF2, PLCB1, COX6B1, ESYT2, STXBP5, PROM1, CYFIP2, CALCRL, UHMK1, ITPRID2, LPIN2, CLIC4, SH3BP5, ATF3, COL4A1, TTC39B, B4GALT1, RHOB, RNF150, SLC49A4, PLEKHA2, NELL1, NUCKS1, CUBN, PLEKHH2, HIVEP1, TCF7L2, MAMDC2, PLEKHB2, LAPTM4A, RHPN2, AMOTL2, PTPN21, NEURL1, VOPP1, HSD11B2, SLC47A1, TRAM1, RHCG, SLC41A2, RUSC2, SLC16A5, OSBPL8, STX12, GK, SMIM14, RFFL, CD2AP, SEMA6A, ARG2, TTC7B, KAT6B, SUCLG1, PRKCE, DOK6, IL1RAPL1, PAPPA2, TTLL5, GADD45B, MYO9A, PHIP, CHD2, TNFRSF12A, GPC6, ANKRD36B, CCM2, NAMPT, ACADM, CLTA, JUNB, SGCD, EEF1A1, TNFRSF11B, COL18A1, TNIK, TDRD10, TXNDC11, CPAMD8, ZBTB43, TGFB2, OSBPL10, TBC1D9, CUEDC1, RTN1, LYPD6B, PHACTR1, AKT3, KSR2, TRERF1, DMXL2, PARP8, ALDH1L1, CCN2, PKHD1, FILIP1L, PPARGC1A, LRCH1, SP100, MYO3B, ETV6, USP9Y, FAM20B, SLC14A2, PPARD, TRHDE, CXADR, KLHL3, CHST11, PIP4K2A, PPTC7, EFHD1, FGF9, ZNF98, RAP1B, RASSF8, EFCAB14, GADD45G, MAPRE2, RASGRP1, NR3C2, MYO1D, AQP3, DTNA, ASCC3, DLG2, STX18, TAPBP, OGDH, FAM169A, ZDHHC13, TUBB, RAD9A, PAK2, RASAL2, GIGYF2, CYRIB, SENP7, SF3B1, TERF2IP, UBE2Q2, DHX34, UBASH3B, ZNF410, C12orf75, OBSCN, CCDC198, BLNK, ATXN3, TPRG1, PRELID2, ANXA1, IMPA2, UPF3B, ANGPTL1, TMBIM6, SLC16A9, PRKCA, DLGAP1, CIBAR1, SPAG17, KIAA1958, MYRIP, ZNF512, CDK14, ZBTB7A, MED15, IGFBP7, CALD1, GPRC5B, EGR1, ANXA3, NOTCH2, TMEM91, WBP1L, EZH1, WDFY3, SMARCA4, SRGAP3, DCDC1, IQCJ-SCHIP1, NALF1, ORMDL1, ATRNL1, TRPC1, CGGBP1, PDLIM5, TASOR2, CIT, BRWD1, CRY1, ADCY1, CADM1, ERBB4, RPS17, SLC13A3, HIVEP3, C1RL, TRPM3, RHBG, CD9, AGL, NAV3, L2HGDH, UNC13B, SINHCAF, JUND, SSH2, SLC6A6, DDX21, PTGES3, MVB12B, UBL3, FKBP5, DYNC2H1, ALPK2, DYNC1I2, KIF12, SLC37A1, SLC22A6, BMERB1, TNS3, VWA8, ITGB1, DYNC2LI1, MFHAS1, CDK13, CELF2, NHS, MAGI3, DENND4A, NUDT4, SMAP1, ODF2L, ARHGEF7, SLC1A1, KLHL24, EPB41, LTBP3, NLGN1, CHIC2, USP54, MORF4L1, CLCNKB, MCTP2, MICU1, FAT3, NRDC, IL4R, TJP2, ZNF808, HOMER1, TCF4, SAMHD1, ERC2, RPLP2, HNRNPM, DPY19L2, SGPP1, SRGAP2, CAP2, TBC1D1, VCAN, TOP1, ADK, APOE, GLUD1, TEX9, ROBO1, SPATA6, ASPA, MEIS2, IQGAP2, ATP1A1, YBX3, IQCK, ATP6V1G3, VKORC1L1, ACAT1, SLCO3A1, MBD2, SPAG9, ADAM9, RPS15A, IGFBP5, GPR107, MBD6, AGRN, TMEM117, ANXA2, TRABD2B, SPRED2, SNX29, WDR44, FHIT, TVP23C, REPS1, RASD1, ITGA6, ZNF621, ATM, ROR2, RREB1, MGST2, LIN7A, SYTL2, B2M, EYA2, ZDHHC14, TBL1X, MDH1, MTFR1, SLC2A11, CSMD3, TLDC2, SETD2, PDZK1, GSR, SEH1L, ERF, PAPSS1, SCNN1G, ROR1, COX7C, IGBP1, MSI2, RTN4, BMP2K, SACS, RNF19A, EPC1, FMN1, CSTPP1, GRM8, SRRM2, ATP1B3, PFKFB3, PLG, FYB1, MMP7, ARID3A, SLC6A13, RASSF6, PTPRM, NPAS2, ZCCHC7, PTPRD, LRP2, BICD1, ITGB3, IGF2BP2, ADAMTS1, PRKCI, EIF2S3, APP, MAMLD1, RAB5B, ARHGEF38, PPP2R2B, SH2D3A, RFTN1, MSN, TPM1, CBX5, ALDH6A1, PPFIA1, FAM20A, CCDC146, CDH9, SLIT3, HIBADH, TP53BP1, METAP1, KITLG, IL6R, FYB2, PDE1C, VIM, ADAM17, MBOAT2, COL25A1, CHCHD10, SLC4A9, MACC1, HSPG2, YTHDF2, NTRK1, CREB1, SLC44A5, KIRREL1, HMGXB4, MSRA, MSRB3, CCND3, COX7B, OSBPL6, EIF2AK3, PDE9A, SLC26A4, TMEM59, CDA, N4BP2L2, GON4L, MAPK10, ATOSA, FGF14, RAB11FIP3, FNDC3A, SLC71A2, EBNA1BP2, ZEB2, SPP1, PTPN12, XYLB, DAZAP2, JAZF1, WWTR1, SLC19A2, TMEM178B, COMT, LRP6, SPRED1, CDK5RAP3, RBL2, DDX3X, RPS15, ITGA1, DNASE1, SIN3B, CD63, SORBS2, CTSD, TC2N, NOS1AP, PTBP3, HMCN1, AFF4, FAM3B, ANO2, MT-ND4L, UAP1, MAPK1, GAB1, B3GLCT, MRPL33, PDXDC1, MAP2, DLGAP4, TRAPPC12, NFKBIZ, OSBPL1A, LASP1, TSPAN7, ATP6V0D2, YPEL2, PCSK5, IMMP2L, ARMC9, RUFY3, LYPLAL1, TMEM38A, MTDH, MAGI1, AGFG1, HDAC4, ARHGAP15, AVIL, STK40, PCDH7, TMED8, RAPH1, ARSD, LENG8, FBH1, FOXP2, UBE2H, MUC1, ACSL1, GPR39, ARHGAP24, CD151, FTH1, CRYZ, AGBL4, TENT5A, ARHGAP5, FNBP1, RPN2, AAK1, DSE, KALRN, CCNJL, CDIN1, VMP1, UGCG, MLLT6, LIMS1, MCTP1, CLDN1, SH3GL2, VCL, CAST, TRAF3IP3, OTUD4, ACSM3, USP12, DLG5, TAGLN2, SFXN1, TFPI, ATP5PO, SRGAP1, TIMP3, FOXP1, BCL2L1, LITAF, GADD45A, GPD1L, LHFPL6, CALU, KIF26B, TNRC6B, TJP1, TANK, ANKRD28, BSG, MYOF, PIP5K1B, KHDRBS3, HNF4G, SVIL, ATP8B1, PCK1, VDAC1, CD55, TTC39C, ASXL1, EMP1, TRIM2, PARL, NIBAN2, STK38, SFXN2, TIAM1, DST, SLC17A3, PCGF3, ARL15, NCKAP5, TUB, TMEM65, VPS41, IQCH, ZSWIM5, RFX3, SOX4, SMC5, CHP1, MET, AFF3, LPGAT1, NSUN7, SWAP70, FAM184A, PMEPA1, DPP7, ELF3, LTBP1, ARL13B, MVP, RBM25, BANK1, NFATC3, KLHL29, SESN1, ZNF331, CLASRP, HNRNPDL, MSR1, FXYD4, LRRC49, LRRC1, IFT80, ARHGDIA, ATP13A3, WDR35, KCNQ3, PLEKHF2, SCGB2B2, TCF3, AXIN1, CTPS2, GNB1, SCNN1A, STS, FNDC3B, SOD2, KDM3B, TULP4, PLEKHA1, DDX5, CASTOR2, NFX1, KLF7, TRIM38, RELB, SLC28A1, ENAH, KRT7, FRMPD4, CNNM2, ANKS1A, CASK, SLC27A2, MDFIC, FIGN, ANGPT1, FMO4, WWC1, PPARA, SFMBT2, PRKN, AKAP8L, CFI, ACO1, PPP3CA, ZNF516, ZPLD1, ASS1, NEDD9, EPHA7, DOCK5, FBXO21, RPRD1A, SCN3A, PTTG1IP, SIN3A, MB21D2, MAGED1, RPS4Y1, DCAF1, PKP4, EMC10, SRBD1, IRS1, CLSTN2, CLDN7, ABI2, PLA2G4F, DHRS3, SORBS1, CUL3, CYFIP1, CNTN4, PPP1CB, RABGEF1, EPB41L3, TFEB, IDH3A, WDSUB1, LIMA1, MUC20, ARHGEF10, HLA-A, ASAP1, ATP6V0C, FAM13C, MEGF9, BCL2, ACTR2, ST3GAL6, WNK3, ATP10D, TMEM131L, CDRT4, PPFIBP1, GLYAT, SKAP2, ZSWIM4, ABTB3, IDH1, SPTBN1, YWHAH, CACNA1C, SACK1B, ZNF608, SPARC, SCN2A, DOCK11, SYNE1, LEPR, SCIN, PDE1A, PAPSS2, UBC, CTNNA1, SHLD1, MMP24OS, PAN3, BDH1, PDE5A, CCDC178, PIK3R1, CA8, DUSP6, LIPA, MCU, ESR1, RRAS2, RNF217, PTP4A2, TMSB4X, SLC24A2, WIPF2, ADGRF5, PCDH15, ATP5F1E, ZFY, IQGAP1, GRB2, NME7, FOSL2, AKAP6, MT1G, GPAT3, PTPN11, CHD8, DCXR, ADARB2, ENPEP, PRKD2, USP2, S100A11, C3, CLN8, SLC22A5, STK39, UMOD, NDEL1, PON2, KIAA1217, PSMA7, FBXW11, VEZT, GALNT1, CRIM1, CLU, SPIRE1, MRPS31, RPN1, RARRES1, CYP4F3, VWA5B1, GNG12, CREB5, HECW1, RFX2, SLC75A1, NLGN4Y, YWHAZ, IER3, ADCY6, CMTM6, ABCC3, EPS8L2, RASA2, CEP78, PC, ABI3BP, PRMT2, FA2H, TNFSF10, RPGR, CDH1, GPC3, DDR1, DGKH, NEDD1, EFNA5, CDC42BPA, KIZ, CACNA1E, ALDOB, ZNF804B, BNC2, NBEA, GRB10, SLX4IP, MAPKBP1, CCDC186, SERPING1, APOOL, PTEN, DYRK1A, WDR72, FOXO1, ASAP2, AASS, ZC3H14, FGFR1, RPS21, KCTD8, WDR41, PPP2R5A, SDC4, LONRF1, GALNT18, PTGFR, SMAD2, RAB31, TSHZ2, MYO19, PLIN5, FLNA, ADIRF, ZNF431, AEBP2, BCAS3, MAML2, LBH, MTARC2, KHDRBS1, SQSTM1, DNAH14, NPC1, ATP6AP2, LARP4, PDZRN3, EIPR1, HLA-B, NFKB1, RPL39, DACH1, UGT2B7, PITPNC1, DNAH7, ACTG1, IFNAR1, KLF9, AFM, SOX6, PER2, ATP11C, SEMA3C, PRKD1, GRIP1, TGFBR2, RNF152, MT2A, SAFB2, BHLHE40, AFAP1, UTY, GIPC1, UBE2I, CUL5, ACAD11, FTL, HPN, FBN3, FMNL2, FN1, DCDC2, NCEH1, RUBCN, SLC30A7, ACADL, CD81, KLHL23, CRYBG1, USP28, RERG, FLOT1, CAMK1D, RASSF4, ERICH1, CEP89, TRMT9B, RALGAPA2, U2SURP, OPTN, PRKAA2, TENM3, SIPA1L1, NPAS3, TMPRSS2, ARRDC1, FGF13, FRMD4A, PRICKLE1, SMAD1, B4GALNT2, RAB11FIP1, ARHGEF3, RELL1, USP15, SLC23A2, ATP6V0E1, CEP162, FRMD4B, ASTN2, GRK3, CA12, CSNK1G2, TACC2, ZNF66, TNFAIP2, DMKN, CTNNB1, TG, FOS, SLC35B3, MED25, ST13, PLCG2, SLC16A12, NFYC, ITGAV, TRIO, TNS2, GRB14, HSPBAP1, PTPN3, NFIB, EGF, LATS2, ASPH, BMPR1B, STAT6, ADAM10, GPSM2, PDZD2, NEGR1, MDM2, DOCK1, ACTN4, KIAA0825, MRTFA, SLC38A1, ITM2B, TP53I3, DIP2C, PCLO, XPO1, SSU72, PITPNB, ZBTB38, GOLGA2, RPL35A, RCAN2, SULF1, TOX, CDH16, TNFRSF19, PLXNB1, GOLM2, CLCNKA, DOCK8, ZHX3, HPSE, GLS, KLC1, PCNX2, RHOA, AKNAD1, TBC1D22A, CTDSPL, NREP, ZNF493, ABCA10, HNF4A, RNF24, CORO7, FASTKD1, DDHD1, TNFRSF10B, UNC13C, RPS6KA2, SLC17A1, MGP, ITGB5, PLXDC2, CRYL1, SPAG16, N4BP1, ATP11A, SMYD3, CRY2, MTX2, SBSPON, MPHOSPH8, SOX9, COX5A, CHSY1, COG7, PLCL1, CD47, FSTL4, RHEX, LDHB, AK4, KCNIP4, STAT1, PRRC2C, ZDHHC2, SRSF7, NNMT, RBMS1, LRP1B, MAP2K3, ZNF780B, CCN1, RPS12, TWSG1, ARMC2, PRLR, ATP8B4, LMCD1, PXK, UACA, CLYBL, CYTIP, TMCO4, ALDH1A2, ZFP36L2, GPR132, LRRC9, BMS1, NHSL3, IDH2, DHTKD1, TBC1D8B, NOX4, MT-ND5, AFDN, LARGE1, KRT19, MIDEAS, CORO1C, TPM4, EZR, ZBTB16, FAM117B, SLC44A1, PRKAG2, BCL2L13, CHD3, PHF14, TM7SF3, CLINT1, KCNH5, QTMAN, BRINP3, PILRB, ATXN7L1, GNA12, KCNK1, PCMTD2, NR4A1, OSMR, ATP5F1C, EPB41L2, RSRP1, SPATS2, TBC1D16, ACSL4, PIGR, RBPMS, MYH14, RHOQ, CMC2, H3-3B, SLC25A42, FAT1, LSAMP, POFUT1, MYH9, MME, CDK8, CD44, NR4A2, ZNF462, ATXN7, TRPS1, SLIT2, NRP1, PTPRS, SLC2A9, L3MBTL4, PTPRJ, SH3D19, SLC25A46, SLC25A40, DNAJC2, PTPRK, DROSHA, NLK, RPL26, COL12A1, GPRIN3, HYCC2, SPOPL, VDR, SCLT1, PTMA, LAPTM4B, RIPOR1, WLS, THBS1, SPTBN2, PLD1, RUNX1, FAM20C, CISD1, MBD5, MACO1, KCTD16, EHBP1, TES, MYL6, COL1A2, SYNE2, UQCR11, MTG1, HAT1, CHKA, CRYBG3, ABCB1, TPM3, ADIPOR2, UQCRC2, SLIRP, PLEC, DNM3, ADGRV1, HERC1, RAB27A, ULK4, THSD7A, SLC5A3, PARP14, PLAAT3, TSC22D1, PTPN13, TINAG, FREM2, RORA, GAB2, NUP160, CBLB, MYO1C, NUP153, PRAG1, ADAMTS9, NRG3, PAK1, CD74, SPTLC2, EFR3A, PLCH1, REV1, RANBP9, PTPRO, ADAMTS3, FGD6, FHOD3, NSRP1, STAT3, NAP1L4, CACNB2, NAV2, MYO5A, ACTN1, TGFBR1, TRIM56, ZNF846, FUT8, NFIC, CREM, ROCK2, TNFRSF21, GPC5, MRPS5, HHAT, APPBP2, PCF11, SLC26A7, GFPT1, HERPUD1, ACSM2A, ABAT, GOT1, PPM1E, OXCT1, USP3, MYEF2, TMEM116, RHOBTB1, EBF1, STUM, SMARCA1, ITGB8, XRCC5, PPP4R1, IVNS1ABP, DMD, LYN, MMP24, KNG1, CLDN10, CCDC7, SH3RF1, TSC22D2, LEPROT, BBS9, TTC28, SIK2, CACNA1D, LRRFIP1, AKAP12, CYB5A, CADPS2, PLPPR1, SLC2A3, NCOA7, SKIL, PRRC2B, TMTC2, PTH1R, PDE7B, CDR2, AUTS2, JARID2, ZRANB1, PDGFC, SLC8A1, KAT2B, ITGB6, NECTIN2, GALNT10, NSUN6, SLC35F3, SUGCT, C1S, BUB3, NAALADL2, PRDM4, RAPGEF5
